Gene lists read by software from the paper's tables and supplementary files (Rummagene). Names were converted to human gene symbols, whatever the organism studied; row order is not kept.

Genes (57): TGFB1, KIR2DL3, CD68, STAT6, OCA2, GATA3, CTLA4, KIR3DL3, HLA-DQB1, PTGS2, KIR2DL1, MS4A4A, IL21, CD19, CCR7, HLA-DPB1, CCL2, PDCD1, CSF1R, TBX21, CCR8, CD3D, CD79A, CD8A, CD8B, IL10, HLA-DPA1, ITGAM, KIR3DL1, CD3E, GZMB, NRP1, IFNG, IL13, IL17A, FOXP3, STAT3, VSIG4, HAVCR2, STAT1, NOS2, CD163, KIR2DL4, STAT5A, KIR3DL2, CD86, KIR2DS4, CEACAM8, ITGAX, CD2, TNF, IRF5, CD1C, LAG3, STAT5B, HLA-DRA, BCL6
Column: ott-14-5455.nxml--Gene_Markers
Caption: tissues was closely related to most of the immune marker sets of immune cells (**Table 2**)  Correlation Analysis Between NUTF2 and Related Genes and Markers of Immune Cells in TIMERPurityPCD8ACD8BCD3DCD3ECD2CD19CD79ACD86CSF1RCCL2CD68IL10NOS2IRF5PTGS2CD163VSIG4MS4A4ACEACAM8ITGAMCCR7KIR2DL1KIR2DL3KIR2DL4KIR3DL1KIR3DL2KIR3DL3KIR2DS4HLA-DPB1HLA-DQB1HLA-DRAHLA-DPA1CD1CNRP1ITGAXTBX21STAT1IFNGTNFGATA3STAT6STAT5AIL13BCL6IL21STAT3IL17AFOXP3CCR8STAT5BTGFB1PDCD1CTLA4LAG3HAVCR2GZMB

Paper: PMC8866992
